Gene lists read by software from the paper's tables and supplementary files (Rummagene). Names were converted to human gene symbols, whatever the organism studied; row order is not kept.

Genes (178): ACP1 ADA AHSA1 ALB ALOX5 APP ARG1 BAK1 BAX BCL2 BCL2L1 BDNF BLK CA2 CALM3 CAT CAV1 CCL11 CCL13 CCL2 CCL4 CCL5 CCL7 CCR1 CCR2 CCR3 CCR5 CD2 CD226 CD28 CD33 CD34 CD4 CD44 CD47 CD5 CD58 CD59 CD72 CD8A CD8B CDKN1A CIITA CISH CLEC7A CR2 CSF1 CSF1R CSF2 CSF3R CTSB CTSK CTSL CXCR3 CXCR4 CYCS DPP4 EDA EPHA2 ERBB2 ESR1 FCAR FCER2 FCGR1A FCGR2A FCGR2C FCGR3A FCGRT FLT3 FOS FOXP3 FSCN1 FYN GTF3A HBB HBEGF HCK HEXA HMGCR HMOX1 HSP90B1 ICAM1 ICAM2 ICAM3 IFNG IL18R1 IL1A IL1B IL2RA IL2RB IL2RG IL3 IL4 IL6ST INSR ITGA4 ITGAL ITGAX JAK1 JAK2 JAK3 KARS1 KIR2DL4 KIT KITLG KLRD1 KNG1 KRT20 LCK LCP2 LGALS1 LTA LTA4H LTBR LTF LYN MKI67 MME MMP1 MMP2 MPP1 MUC1 MUSK MYC MYCN MYLK NCAM1 NCR1 NEDD9 NOD2 PDE4A PECAM1 PLA2G4A PLAT PLAU PLG PPBP PTGDS PTGS2 PTPN11 PTPRC RAC1 RAG1 RAG2 RHOA S100B SEC23IP SELE SELL SERPINA1 SH2D1A SOCS1 SOCS3 SPN SPP1 SRC STAT5A STAT5B SYK TF TFRC TGM2 TIE1 TLR1 TLR2 TLR3 TLR4 TLR5 TNF TNFRSF1B TNFRSF4 TNFRSF8 TP53 VPREB1 WNK1 XBP1 YWHAZ ZAP70
Column: 12859_2016_1141_MOESM3_ESM.xls-DIST_GIT_marker_genes-gene

Paper: PMC4932723
